Paper: PMC4418573 (part 2 of 2)
Gene lists read by software from the paper's tables and supplementary files (Rummagene). Names were converted to human gene symbols, whatever the organism studied; row order is not kept.

Column: pone.0124555.s004.xlsx-Table_B-Gene
Genes (2137): TERF2IP, SNAPIN, PIGW, LAIR1, HADHB, CNP, DORIP1, UGT1A6, CPS1, HOPX, JMJD1C, FOXO3, TCF4, FRS2, LPIN3, MIS18BP1, PTGER3, ZNF343, DCK, AOC2, MSRB3, BCAT1, CLN8, CLPB, SEC11A, AMOTL1, DCX, GMFB, ZBTB33, GLI3, TKFC, ITGB8, SUPT6H, SLC5A3, ZBTB6, APLP2, POLL, PERP, PPP1R21, PARP2, PABPC4, MAP4, PTPN11, TNFRSF11A, PDCD2, RAP2C, SPRYD7, LPCAT1, MPHOSPH9, VCL, CYP2B6, CRNKL1, LUC7L3, GOLM1, ATAT1, ARFGEF3, OGG1, SEMA3E, ALPK3, TRIM4, FNBP1L, KLF11, FAM114A2, GRSF1, ZC3H12C, BAP1, DLAT, TET1, ACAD8, CNGB3, CCDC93, USP47, HS6ST3, NR3C1, AREL1, MBL2, TWSG1, THOC2, GRB2, LBR, PCDH8, PLCB2, RFX2, PAPLN, TTYH2, GTPBP4, CST9L, RBM15B, ADH1B, MAGI2, HOXB5, CTNNA1, ELAVL4, OLFML3, GAB1, RAB22A, XPR1, KRAS, CLXN, LGALSL, CHKA, PHF13, PTPRD, CELSR1, DHX40, MEGF9, B3GNT5, MAP9, G3BP2, LIMCH1, RARB, PAX3, AKAP6, CNR1, ADORA3, MAP2K4, SCAF11, TSN, CNNM3, GPR137B, PRDM15, CRACR2A, MARF1, RET, EMP1, RAB5A, RETSAT, RPRD1A, JPH1, VPS37A, SDHC, FAM20B, GRB10, BNC1, ZNF395, MACF1, KEAP1, TNS1, SGMS1, IGSF6, ATXN1, ADD3, PPFIBP1, TIAM1, TESK2, SUMO1, UGT1A8, SLC2A13, DNAJB6, LY9, MON2, SMYD5, RAPGEF5, PEX5L, CSMD1, USP14, FKRP, MAB21L4, SLC4A5, ZNF518A, ALPP, KMT5B, MEGF10, PKNOX1, NR5A1, GPRIN3, PRMT6, ARNT2, EPB41L3, SLC9A8, ASB4, CREB3L2, FEM1C, ZNF416, DRD2, PTGIS, HOXC9, DMRTC2, SEC61A1, MSN, AP4E1, INCENP, SIM1, EPHA7, NUP50, RCOR1, STRN, RAB30, TRAPPC8, SLC26A2, CREBRF, PITPNA, ZNF654, TAB2, RPL22, DARS2, MMD2, CMTM6, RPS23, UBE2Z, SEMA5A, TNFRSF10D, MNX1, GLYATL1, IGF2BP2, HEYL, AVEN, NUDT10, TPK1, GRPEL2, YY1, FKBP1B, APOL2, ZCCHC2, ACP2, ZNF793, LOXL1, ASCC3, TLX1, PLPPR2, TMEM123, CFAP46, HTRA3, THBD, MRPS25, ANKFY1, CELF6, RSAD2, ERBB4, PCDHB10, SYT6, APBB2, ASXL2, MTBP, SPG21, SMU1, LRRC3, AFF1, KHNYN, DNAJC13, NCBP2, NR2C2, ELOVL4, PPCDC, SYPL2, ZNF81, SLC20A1, GDAP1, ICOSLG, ZCWPW2, PRKAR2B, TMTC1, PLCXD3, NUDT12, PAFAH2, ATP8A1, SYT9, ELOVL2, OR2F1, OSBPL10, AMPD2, PPP1R12A, FGFR1, MAT2A, PIN4, NUP43, COG5, CYP3A4, THSD7A, WFS1, EGFR, MMRN1, EXOSC2, CLN5, RNF122, FBXL7, SGK1, LANCL1, GORAB, INO80, GAGE1, ZNF236, BHLHE40, GABRB3, CRMP1, KLF9, PECR, G6PC1, ULK2, ABRAXAS1, C1QTNF3, DNAJC8, PNPLA6, ZFHX3, DLGAP2, ZNF217, SESN2, ZNF678, PLEKHF2, DCP2, ZNF91, NECAB1, CD163, NAT9, KCTD20, ARPC5, NUFIP1, RBBP9, SLC6A9, COQ7, LNPK, PLXND1, ACVR2B, RBPMS, WDR59, HOXA11, TBC1D4, CCNE2, MCL1, RHOBTB1, PRPF38A, FZD8, PITX2, MDFIC, NAB1, CUX2, SYNC, MTF1, NLGN4Y, H1-0, S100PBP, ARL4C, FLRT2, RPS6KA3, CD28, ZNF660, ASB13, DMXL1, DOLPP1, CHD6, LRRC40, KSR1, GNE, U2SURP, MFN1, GABARAPL2, GCC1, PPP1R14C, AQP11, TNFSF4, PDGFA, MX1, FANCM, MAP2, PELI1, ATP6V1A, LRP1B, WDR41, SLC66A3, AK2, TMEM181, HAUS3, GLI2, PPM1E, OLFM1, PTPRE, TFEC, IQGAP1, FAM76B, ESRRG, ACKR5, UCK1, KLHL8, CRACD, RAD9B, CCDC125, CIMAP3, HNMT, ATP6V1C2, EXTL1, TDRD6, FUT9, NKIRAS1, OGT, PIGZ, DNAJC27, GRM7, WDR43, GNB1, GIT2, OSBPL9, KCNJ13, TRIM67, SREK1IP1, CBR4, UNC5C, CEBPG, LILRA1, BCLAF1, INIP, CSNK1G1, E2F3, RAB11FIP1, METTL16, ARAP2, PITPNB, ZNF502, SDR42E1, FNDC3B, GALR1, DCTN6, LAMC1, DENND11, NRP2, PPARGC1A, TCERG1, SLC17A9, SRM, CCDC85A, KIF21B, ELMOD1, SURF4, PYM1, VANGL1, CPSF4, TNS3, CFAP95, COL15A1, MRPL28, GLIS3, CCDC47, TCEAL2, RMND5A, FRY, GALNT10, ELF2, KANSL1L, DDX43, COA3, CDC14A, ZNF740, SLC26A4, ZNF418, SPOCK2, PDGFD, HOXC8, ALDH1B1, SRP72, PIGM, BCLAF3, PGRMC2, PTCH1, HTATSF1, TBC1D9B, STK38L, MMP25, SPATA6L, DMWD, COPRS, GSPT2, ST3GAL5, SHE, TBR1, PMP2, UBXN8, SGCD, CSTPP1, TK2, TFAP2B, RYBP, SQSTM1, TMEM168, ADO, ZNF711, ZNF346, ITGA11, KBTBD12, CALCRL, NCAM1, MESD, SH2B3, CYP1B1, TNFRSF10B, TRNT1, UBE4B, SLC6A1, ACO1, MAP4K4, RIMS1, TMTC2, PRKD1, RRP15, FNDC9, PIAS3, TMEM192, CES3, SP1, IFNAR1, TMEM245, CMTM4, GALNT6, SRD5A1, SYT4, IL12B, IGF2BP1, ASB1, SRP14, ITGA6, LZIC, NAMPT, IFNA8, ADAMTS14, GET1, TAC1, ZNF785, NUFIP2, SAR1A, ATAD1, NREP, CFAP20DC, TLN2, STK35, PANK3, B3GNT4, QKI, PITPNM2, ANP32E, CEP72, ATP6V1E2, ABCB8, HSPA13, NOL9, RAPGEF2, STAT5B, RNASEL, VPS37C, LPGAT1, ANKRD50, TNFAIP3, AP2B1, SUPT20H, HGF, ANKDD1A, NCOA3, MEAF6, AQP4, MALT1, SRBD1, B4GALT5, YKT6, MRPL44, CNTN2, FAP, SLC25A26, ABCC12, PDGFRA, KLHL4, SLC1A4, TTC33, EPB41L4B, PEBP1, GPM6B, PTPRU, GPD1L, RSPO2, SS18, PRRC2C, PRKCI, SLC20A2, ALDH1A3, SHC4, FOXJ3, LIN28B, SMG7, GNPTG, COL22A1, KDM4B, RIPK1, CYCS, PTEN, ATXN7L1, TRIM35, HOXC13, ZNRF1, ZNF627, POGK, NOM1, CHIC1, CCDC28A, NBPF3, COPZ1, SLC38A9, ATG7, CNTD1, ZNF770, VGLL3, TENM4, EXOC5, RAB8B, COX18, PRRT2, FAM91A1, CNRIP1, EAPP, KBTBD6, TIMCC, L3MBTL4, CHPT1, HORMAD2, TRPA1, ANKLE2, GNL3L, DICER1, DDX24, MITF, SLC30A8, DDX5, OSGIN2, SVIL, RAP2B, CXCL5, ACP1, MAP3K4, SYN3, SEL1L, BTBD1, SLC16A14, RAB36, ZNF609, MSL1, SLC15A4, MYO5B, PKIB, AHR, IMPACT, DLG3, CLIP2, SLC26A7, FOSB, SGCB, CRKL, WDR91, CDCA2, SLC22A15, PGM2L1, IL20RA, CIAO1, NDFIP1, KCTD3, GNB4, CACNA1I, OPA3, ZFP91, BCL2L10, PHYHIPL, ABCC3, TOMM70, GID8, WNK1, CASQ2, ZNF644, MSH2, MLANA, PRKCE, LONRF2, NPY1R, TRUB1, GIGYF1, KHDRBS3, NEXMIF, SON, NCK1, ZNF684, SPRYD3, ARSD, PEA15, GNPNAT1, HTR5A, FOXK1, FMNL2, TJP1, TTBK2, BTRC, ACOT11, PDLIM1, DNAAF6, GPAM, SHB, GPR55, CREB5, AHI1, SLC35F2, SYNGR3, TNFAIP6, CD200, YRDC, IFNLR1, IL1A, COLGALT2, GLRX, FBXL20, LOXL4, SELENOI, FAN1, PHLDA1, KIAA1328, PALD1, RBM12, LEMD2, POLR1D, C1orf116, WDR72, ZNF618, VTA1, FST, UACA, ZNF235, HECA, CRIPT, ATP8B1, ESPL1, C1orf21, CLOCK, DKK3, POLR1B, ASH1L, FAM24A, PCGF3, PAQR7, AZI2, FBXO3, PYGO2, EIF4EBP2, CD93, KMT2A, ABCA13, TTR, S100A7A, SCN2B, ADNP2, B3GALT6, VAC14, RPL28, SPN, RALBP1, ZFR, KIF3A, HEMK2, USP53, CHSY1, SYT15, CMPK2, ZNF445, HECTD1, TOP3A, ZCCHC24, PPM1L, SHLD1, TMEM17, H2AZ1, SDR16C5, TMEM35A, RGS16, ZC3HC1, CYP2C8, PPP2R2B, EPHB1, APLF, SH3BP5, DARS1, ZNF528, MFF, NPAT, VPS13C, PMAIP1, B3GNT2, NETO2, GNPDA1, EMCN, IL36RN, LAMTOR3, CLASP2, EEPD1, NIPA1, GLCCI1, PAK1IP1, VCAN, SLC45A2, CTNND2, MAP1LC3B, ZEB2, DHX33, HIPK1, AJAP1, IL13RA1, TXLNA, KBTBD11, HSDL2, GNG2, PRKD3, MAK, FBXO41, LHFPL6, LYSMD4, ZKSCAN1, ABCD4, KGD4, UBE3A, ERLIN2, ST3GAL6, ZNF641, SLC39A10, FCRL4, GPR6, BAG2, ACE2, SUSD2, PDE3B, UFM1, CNNM4, MBP, PPM1H, KCNIP4, NECTIN1, DPY19L1, EPHA2, PCNX4, ANKRD10, BDH2, UBASH3B, BKGD, NIPAL4, ENTHD1, KCNS1, CTBP2, F9, ZNF230, RDH10, CEP20, MVB12B, FBXW7, SSR1, MAP7D1, ZNF547, RAB10, SSX2IP, CLCN6, CYTH4, SLC15A2, PRKCA, TMX4, TIAL1, CFDP1, ZNF420, BACH2, PLEK2, CSMD3, HEPACAM, FUBP3, WDR33, LHFPL2, GNA12, STK32B, UBE2Q2, MIB1, FIGNL1, ALS2, CYP26B1, POMT2, PATJ, SNX18, ADAM23, EEIG2, PKP2, PLCB4, VIPAS39, NOTCH2, E2F4, LCP2, NAALADL2, KLHL28, ARHGEF10, STXBP1, RWDD3, LMTK1, FOXP1, H2AZ2, KRT82, PSMF1, LYRM4, AGA, CYB561, ATG16L1, ENPP5, TP53RK, PALS1, LRRC15, PRPSAP1, PRC1, MRPL42, STC1, PRKAB1, RBM7, RHOH, WDFY2, UBE2K, KIF3C, DUSP3, ALDH1A2, BRSK2, DNAJC15, UBE2G1, SMIM7, FPR3, OLIG1, GNAI1, BRD4, KPNA4, PAG1, DCDC2, HS6ST2, EXOC6, ZCCHC3, COX15, ARL3, SCRT1, PDGFRL, TOP1, CRK, WDR1, FECH, FAM111A, KLHL7, GYG1, TMEM74, RHOBTB3, SHISA2, WASF3, LYRM7, KCNA7, NEXN, NECAP2, MYORG, TRIM65, CACYBP, MAN1C1, ZNF608, KLHL18, TENT4B, PASK, LRATD1, EDA2R, CTDSP2, CPEB2, MDGA1, CYP3A7, PTPRG, STAT4, CDH10, NSD2, TMEM154, CBFB, CALCR, RIOK3, SAYSD1, ARID5B, CUEDC2, PAPOLG, NFIA, TMEM255A, AFG2A, NXPH1, CDC25B, KCTD10, CA13, SNAP91, GBE1, DIS3, OGFOD1, SLC16A1, FRMD4A, LACTB, MISO1, CRIP2, MKLN1, CCSER2, VDAC3, CEP41, NUDCD1, RHBDL3, VPS26C, ANGPTL1, USF3, PCM1, TRAF5, PCK1, KDR, AHCYL2, SIKE1, SUDS3, ZNF33A, WDR37, GSE1, CFL2, NECAP1, WDR31, MPPED2, QSER1, ZPLD1, EMSY, NUMBL, PHF21A, GPR88, SKA2, CHRNA4, HAS3, ABCC1, HS2ST1, PARD6B, COL11A1, FEM1A, PCSK1, ZC3H4, BBS10, PCYT1B, CEACAM7, CXCL14, PHLPP1, DNM3, ADGRL2, SERAC1, RABL6, GABRG1, TCF12, WDTC1, CBL, ZFP37, MAOA, PSMD9, LMBRD1, EVI5, EDA, TOMM7, CDC42BPA, ATP6V1G1, SERPINE1, KAT6B, FAT3, CHD9, ZNFX1, RFC2, LPIN2, SLC6A17, GLB1L3, ARMC7, KCTD12, DCUN1D3, ARL1, RXRA, CREG2, SHTN1, GNA13, BTNL3, TAF8, PRICKLE2, RNF145, JADE2, KIDINS220, GPC2, FAR1, DPP10, MAP3K9, CSTA, RTF1, SERF2, NDFIP2, FBXL2, TSPYL4, PRP4K, ATL1, NFKBIA, DCAF7, SERPINB13, IER3IP1, OXTR, SENP7, DZIP1, APC2, ZNF599, SLC25A46, CXCL2, PCOLCE2, GJC1, PLEKHA7, CHD2, BEND4, ZHX3, RAD23B, EXOC8, POGLUT3, ZNF488, NAA16, EEF1A1, FTO, MSANTD4, TCERG1L, JAGN1, ZKSCAN2, FKBP5, SLC35C1, SLC16A2, UNC13C, CEP120, MAGEA1, AQP8, DDIT4L, PHETA2, GPR137C, PTGS2, ALG2, ZNF655, CD209, GATB, SLC17A6, ABHD4, SYS1, SDC2, LYSMD3, SPG7, NF1, EIF2S3, LGR4, MYT1L, CCDC6, MPP7, SRGAP1, AAK1, TFAP2C, SLC30A7, PRKACB, SLC25A42, TRIM36, LAMC2, ALB, HDAC4, ERC2, RNF20, ASAP2, SRL, BEND3, CREB1, APAF1, LRRK2, KLF12, DAPK1, YPEL1, PRND, IKZF1, TMEM135, SLC9A6, ARRDC4, PDCD4, KDM2B, GRK2, DYNC1I1, ABCB10, CALD1, BLOC1S5, PRSS23, SIRAL1, NUP98, IPO8, CUL3, RB1CC1, COX8C, SLC25A13, ITFG1, BRMS1L, SEC23A, SIAE, ADAMTS18, MYBL1, SIRT1, AKAP11, ZBTB24, SLC25A14, ZNF100, CPEB4, UTRN, TICRR, NOVA1, MN1, SCD5, HNRNPF, PIGK, DOCK10, ADAM9, CAMK1G, SRC, SP100, PDGFRB, MTHFS, FGFBP2, HIC2, MPZL1, IDS, TXNDC15, WWC2, SPATS2, SOX1, FOXJ1, TAPT1, NRXN1, SLCO4C1, MAGEB4, UVRAG, KIAA1755, CDCP1, TMEM132B, HMGB1, WDR44, KIAA0408, SNAP29, SOWAHC, TM4SF1, GGCX, CASKIN1, YWHAG, ZNF549, ANKRD29, RHEB, SPRED2, PEX12, LETM1, PTCD3, ACTC1, CALHM5, PGBD5, ANKRD13A, NCKAP5, ZNF24, FAXC, CLCC1, STS, AKAP7, UGP2, TTK, CISD2, GGA3, SNX10, DHTKD1, TMEM209, EML5, CDK17, CDC50A, RPL10, POLR2L, SLC18A2, SLC35B4, ATP9A, ZNF491, ACOX1, TADA3, GDPD1, GPR26, MCM3, AFF2, SEMA3D, SLC1A1, RAB38, FOXC1, ZFP1, COG3, LGI2, FRAS1, CDK13, XPO4, TMF1, ADAMTS9, ADHFE1, CD80, DGKD, RGS18, GABPB2, LRRC27, CD274, RBM43, MIER1, ZNF148, SLC38A12, ZMYND19, GRK6, ETV7, GATA3, BAZ2B, LRATD2, IGF2BP3, RBM3, ENAH, NPY2R, SEH1L, CLDND1, ALPG, PHLPP2, ENTPD7, YTHDC1, GNG7, SEMA3A, DCUN1D4, PPP1R15B, CARD8, ZNF280D, NDUFS1, MTSS1, ZNF75D, SOCS5, PLXDC1, OSBPL3, KPNA3, FAM107B, PRKCB, NFYB, LEP, SRSF1, ABCE1, CCNT2, KCTD2, QSOX2, MBD5, NRP1, MEGF11, ARHGAP19, FAM9A, SMC2, BCAP29, B4GALT6, ENHO, RSPO3, SLC23A2, MEOX2, SELE, NR2E1, ARK2N, SLC25A16, ATP6V1B2, NDNF, KITLG, SLC38A2, TMED5, NPTX1, TM9SF3, WDR26, AFF4, DESI2, RNF114, CDCA8, ZMYM1, APOOL, INSL5, PGK1, IPO9, XIAP, PTP4A1, ZNF407, SCARB2, FAM167A, PTGDR, FLT4, SIX4, SGTB, RNF4, CHM, FZD4, FBXO40, DNMBP, HMG20A, ALKAL2, SVIP, SNX33, SVBP, GRM6, SZT2, TMCC3, CELF2, SCAMP1, TXNIP, MPL, PLEKHH1, TSPYL1, JAG1, SCML4, ERP29, MAPRE2, ERRFI1, PFKM, SNTB2, CLEC16A, LTBP1, STXBP5, XPOT, ZWINT, ABHD10, UBFD1, FBXW2, SYNJ2, AGO4, TMEM117, POT1, CERS6, RSAD1, CADM3, HSPA4L, BMPR2, TMEM127, PPARA, NEURL1, RNMT, MACO1, RSPO1, MAPK1IP1L, MARK1, NET1, PLEK, DCTN3, DPYSL3, GON4L, KCNIP2, SOX11, KIAA0319, ADCY7, YAF2, TTLL7, ANO6, TMEM42, PTGES3, ICMT, PGRMC1, FHIP2A, SSTR1, ACADSB, MYH10, PPP2CA, IFIT2, CHML, RIMS3, FIZ1, EEF2K, ZFP3, RMP64, DYNLT5, ACOT7, RPH3AL, HMGCS1, TAF5L, GPD1, HLTF, CDON, RAB11FIP2, RAPGEF6, ATF5, LYPD6, SOX9, CAPN5, RHD, PCYOX1, IRS2, BPTF, AEBP1, FRMD6, MAGEC2, ZNF275, VSTM2L, PI15, CPSF2, BACE1, CCDC68, CSNK1A1, MYLK4, UTP15, AGO1, YJU2, PCDH9, NELFCD, SIGLEC1, ZC3H14, SPIN4, RFTN1, IRS4, GSKIP, SS18L1, RNFT1, MMAB, MOB4, CPD, C3orf18, TAF12, CDC14B, MTMR9, COX11, PTPRC, MGAT4A, HTR7, NRIP1, ZNF831, AOX1, INSM1, ATP5MG, TMOD3, TM9SF4, SPDL1, RAG1, MAP4K5, PYGB, RFT1, TOMM20, HOXB4, ICE2, ASAP1, UQCC1, TARS3, RANBP9, INSR, PPM1F, IBA57, MXD1, TGFBR2, PRDM4, AP3D1, CNTN5, ATP8A2, DNAAF5, SACM1L, SLC7A2, RAB31, BMP8A, YPEL5, POU3F2, CD244, OR7D2, SIPA1L2, PCDH10, PF4V1, TULP4, MAPK6, COL4A6, LYPLA1, JAM3, RAB7A, AQP10, PTGER4, IGHMBP2, INTS2, ITGAV, TRIM33, SNPH, KIF17, NAA50, JOSD1, HSPA12A, DTD2, PPP1R13B, DEDD2, ZSCAN2, METTL4, ZNF12, SLC35A5, PCDH17, SHROOM4, ZXDC, SIDT2, ZNF830, ZNF592, RYK, MFAP3L, FMO3, COL24A1, SPRED1, SLC39A9, MAPK1, RGS7BP, PCDH19, TTLL11, FGF13, ZNF512B, AKR1D1, FCRLA, NEDD4, DKK2, SCD, ACTA1, CAMLG, WARS2, PRDM16, ANGEL2, NAALAD2, EDRF1, ENKUR, WNT5A, SMC5, SLC30A10, SYNGR1, HABP2, CDKN3, DUSP1, CDK2AP2, ZNF629, OTULIN, RNF44, LDLRAD4, GAB3, VSX1, CARD6, ZBTB41, HPCAL4, CD47, VASH1, OXSR1, TP63, NXPH4, FBRS, CHST6, BNC2, LRRC1, IFFO1, KRT80, MATR3, MYO5A, MYO10, SNRPD1, DBT, BCL9, PTHLH, ORMDL3, MTPN, PCBP3, ARIH2, GEMIN5, PDIK1L, P2RX6, ZNF507, HLF, METTL9, NEK11, NADK, NAP1L3, ADCY9, RHOU, RNF169, ACSS1, FRAT1, RBM24, TGFB2, SMAD2, GLDN, ADRA2A, FBXW11, COL4A3, CADM2, ZNF589, RC3H1, ZNF649, SFPQ, MC2R, TRIM25, VPS26B, PDS5A, C1orf50, SPEF1, F5, MMP24, ARHGAP28, PDE4D, ARHGAP1, FOXA1, ATE1, NEIL3, ATP6V0D2, C2orf42, LIX1, MAL2, WDFY3, STX6, BAHD1, OSTF1, THBS1, TMEM38B, SPON2, CDC25A, BMP8B, ACVR2A, ZNHIT3, STX16, SH3GL2, SLC1A7, HTR2A, CRTAP, ZDHHC21, VRTN, ACSL3, SLC29A2, CHRNA6, RPA2, ST13, RCSD1, MKNK2, SDHD, SNX30, EEF1AKMT3, PLXNA4, ADRB1, UBXN4, TPH2, ZDHHC23, TMEM52B, PMCH, SAMD5, TNKS, CD2AP, TCHP, MOSPD2, ZYG11B, LAYN, VAMP3, MTO1, RICTOR, WNT16, RSL24D1, SPRYD4, OAZ2, ST3GAL3, CEP43, ELAVL2, STX2, FOXA2, CRAMP1, CSNK1G3, LAGE3, PDS5B, HNRNPAB, TSC1, MCOLN3, TMEM248, CDC42EP3, TRIM69, FYRD1, MBNL1, LPL, ZNF211, ITGB3, PRDM10, DSTYK, SYNE3, RFX1, KHDRBS2, EREG, THSD4, DOCK1, OLIG3, RABGAP1, SLC25A29, RER1, UBA6, SLC17A8, UBE2H, DLC1, SLC36A4, ACVR1C, ZFP41, PCGF5, AIPL1, CDADC1, SNRPB2, TNFRSF8, ATF6, SERTAD2, NUDT13, GLRX5, RNF38, C10orf90, FAM24B, LENG8, DMTF1, MSL2, TPD52, SULT1C2, MAP2K7, CCDC186, ATP11C, ATM, GRHL2, AGT, LRRC18, RUNDC1, ADPRH, NSL1, CDK19, CCDC39, SH3RF1, TADA1, MYRIP, TSPAN6, FBXO7, SMC1A, STEAP2, ZNF764, MIER3, PDZD2, BICD2, PLAG1, MTMR10, CDKN1B, CMPK1, UTP3, MICU3, PAQR5, EDEM1, TMEFF1, RANBP6, DIPK2A, TMEM121B, NAP1L4, PEAK1, LATS2, LMBR1, IRF6, PDPK1, ITGA4, DUSP19, PROSER2, GATA6, TMED10, BCKDHB, SLC25A3, TYW5, PURG, JAZF1, KLHL31, AVPR1A, TGIF2, GSR, PRELID2, FBLIM1, FOXP2, UNC5A, SIM2, CCND2, FLI1, ASXL1, SLC16A7, ZMAT4, ZNF180, NCAN, SMUG1, DOCK4, DNAL1, RAD51B, GALNT13, HDAC2, PAQR9, AXIN1, UBXN7, PPP2R5C, SUCLA2, CAMSAP2, MED26, IL20RB, EGR2, PLAGL2, LOX, TRAM2, GLS, ADGRL3, MRTFB, TSHZ3, IL1RAP, RFX7, GPR3, SLC35F6, PLXNA2, STRIP2, DGKQ, SLC60A2, NLRC5, BICDL1, LMO3, STAT5A, CTTNBP2, RALGPS1, XPC, SORBS1, ZCCHC14, DCTN5, BOLL, TGFBR3, SKAP2, RRM2, HCN4, GCC2, LPP, CDK2, SLC10A2, GOSR2, SLC18A1, L2HGDH, ZC3HAV1, RAB14, ATXN3, CXCL12, ZNF345, CTCF, EPN2, MIGA1, NOC2L, KATNIP, NAP1L2, GINS1, MESP2, SLC25A27, SIDT1, UBE4A, POU4F1, ZKSCAN8, KCNJ2, HDGF, SLC16A3, THAP9, BICRAL, CDCA4, ADAMTS8, CCDC80, TRANK1, MARS2, LDB3, ASTN1, VPREB1, DTL, ZBTB39, MAF, TEX261, MED22, GNG12, MSL3, CDC42BPB, NMNAT2, TRMT112, UPRT, IPO5, CORO1C, SOX5, ZNF677, OSBPL8, TRHDE, TBX21, OSBPL11, ADAT2, DR1, MTMR12, KDM3B, KIF1C, C21orf91, ZNF606, RBM46, FBXL3, KMO, ARHGAP24, LEPROTL1, SLC11A2, PDK2, SLC25A47, FUS, GFOD1, BEND6, HCN1, DUS4L, TYSND1, DIP2B, GATD1, WFDC13, FAM9C, LIF, MSR1, LHX6, GULP1, SNAP23, ZBTB34, GRIN3A, CGNL1, SNX22, NCBP1, KDM3A, DEK, PRDM1, RNF7, ACTR10, ATRN, TP53INP1, SCHIP1, SUCLG2, MTUS1, HPS5, SLC35A1, SYT11, TNKS2, TBC1D1, ZNF490, EZH1, CDH12, SIAH2, REDIC1, DCAF4, RAB27B, APPBP2, ZNF248, SLC29A3, C1GALT1, KCTD11, TRAM1, PHACTR2, BCL11A, CRLF3, GAS1, MCAM, SPOPL, NUB1, HNRNPDL, SLC25A31, ZNF19, SEC22C, YTHDF2, ICAM1, ZIC4, SIK2, KLK13, RBM47, ZNF800, RAVER2, EHD3, SLAIN2, CDH17, GABRA5, RAB42, ZC3H12B, IGDCC4, GPHN, MMP16, SCP2, GRK3, NAP1L1, SOX17, CARD9, GABRR1, PAFAH1B1, TBP, EHD1, EPB41L5, ALKBH5, STIMATE, SOCS6, PMEPA1, FBXL19, CES2, SLC19A2, YOD1, KIAA1217, TSEN2, CCNG1, REEP1, GLCE, STK3, ST8SIA2, SERPINB9, UBL4A, TMOD1, COX20, NKAPL, MORF4L1, PER3, MED13L, PPHLN1, E2F2, ZC3H6, VASH2, ZMPSTE24, UBAP1, SLC35E1, BAG5, CUL4B, SP4, KLF5, SLC71A1, PHC3, SMDT1, CEP57, ZRANB1, HSDL1, SLC6A14, PIK3R3, GIPC2, GORASP1, FHIP2B, KLHL42, RALA, KCNV1, FAM8A1, GOLGA3, DNA2, GDA, PDPR, SULF2, SH3TC2, CPSF6, PAPPA, USP22, SWAP70, AGFG2, DUSP6, PAK2, TENT5C, MED1, MINDY3, YWHAE, TBC1D9, PIKFYVE, HTR2C, ESRP1, SEMA6A, POU4F2, FOXN2, TYW3, TAF4B, ABL2, PLPP5, PAN2, BRD3, NRSN1, LRRC2, FBXO45

Column: pone.0124555.s004.xlsx-Table_B-Validated_targets_of_miR-200a_miRTarBase
Genes (23): PSMD2, KLHL20, ELMO2, G3BP2, PDCD4, SRF, ERBIN, WASF3, ZEB2, BAP1, MAPK14, KEAP1, WDR37, VCAM1, GATA6, RAB30, ZFPM2, PTPRD, GDAP1, CTNNB1, PCDH8, ZEB1, DLX5

Column: pone.0124555.s004.xlsx-Table_C-common_targets_of_validated_and_predicted_for_miR-141
Genes (17): PTPRD, WDR37, CTBP2, ACVR2B, CLOCK, TGFB2, SFPQ, BAP1, ZEB2, YWHAG, STK3, PPARA, EIF4E, UBAP1, PTEN, BRD3, KLF5

Column: pone.0124555.s004.xlsx-Table_C-Unnamed_5
Genes (12): KEAP1, WASF3, RAB30, BAP1, PTPRD, GATA6, G3BP2, PCDH8, PDCD4, WDR37, GDAP1, ZEB2

Column: pone.0124555.s004.xlsx-Table_D-Lymph_node_expressed_validated_mRNA_targets_of_miR-141; pone.0124555.s004.xlsx-Table_D-Thymus_expressed_validated_mRNA_targets_of_miR-141
Genes (27): STAT4, TSC1, RUNX1, BAP1, RHEB, TGFBR2, ZEB1, SMAD2, ERBIN, UBAP1, GATA3, STAT5A, FOXO3, FKBP5, ZEB2, AHR, SFPQ, BRD3, PIAS3, EIF4E, STAT5B, CLOCK, ELMO2, WDR37, PTEN, KLHL20, MAPK14

Column: pone.0124555.s004.xlsx-Table_E-Lymph_node_expressed_validated_mRNA_targets_of_miR-200a; pone.0124555.s004.xlsx-Table_E-Thymus_expressed_validated_mRNA_targets_of_miR-200a
Genes (29): SMAD2, PTEN, SRF, ERBIN, TGFBR2, PSMD2, WDR37, MAPK14, ELMO2, PIAS3, BAP1, ZEB2, RHEB, STAT5B, G3BP2, FOXO3, STAT4, ZEB1, AHR, TSC1, PDCD4, RAB30, VCAM1, GATA3, FKBP5, CTNNB1, STAT5A, KLHL20, KEAP1
